Paper: PMC9252918
Gene lists read by software from the paper's tables and supplementary files (Rummagene). Names were converted to human gene symbols, whatever the organism studied; row order is not kept.

Column: 41375_2022_1597_MOESM3_ESM.xlsx-Table_S4-Table_S4_Driver_genes_according_to_references
Caption: Supplementary Tables
Genes (79): ABCF1 ACTG1 ARID1A ARID2 ATM ATRX BCL7A BHLHE41 BRAF BTG1 CCND1 CDKN1B CDKN2C CREBBP CYLD DIS3 DNMT3A DTX1 DUSP2 EGR1 EP300 FGFR3 FUBP1 H1-3 H1-4 H1-5 H2BC12 HUWE1 IDH1 IDH2 IRF1 IRF4 KDM5C KDM6A KLHL6 KMT2B KMT2C KRAS LCE1D LTB MAF MAFB MAML2 MAN2C1 MAX NCOR1 NF1 NFKB2 NFKBIA NRAS PABPC1 PIK3CA PIM1 POT1 PRDM1 PRKD2 PTPN11 RASA2 RB1 RFTN1 RPL10 RPL5 RPRD1B RPS3A SAMHD1 SETD2 SF3B1 SP140 TCL1A TENT5C TET2 TGDS TP53 TRAF2 TRAF3 UBR5 USP7 XBP1 ZNF292

Column: 41375_2022_1597_MOESM3_ESM.xlsx-Table_S7-Unnamed_6
Caption: Supplementary Tables
Genes (1105): ABCC3 ABCG1 ACOT4 ACOT7 ACP3 ACRV1 ACSM5 ACTL8 ACTN1 ACTN2 ACVR1C ACVRL1 ADAM23 ADAM8 ADAMTS14 ADAMTS20 ADCY1 ADCY3 ADGRB3 ADGRE1 ADGRG3 ADGRL3 ADM5 ADRB1 AFAP1 AGAP1 AGMAT AGPAT4 AIF1 AKAP12 AKAP19 AKR1D1 ALB ALCAM ALDH1A1 ALPK2 ALPL AMZ1 ANKLE1 ANKRD18B ANKRD30BL ANKRD33B ANKRD53 ANLN ANPEP ANTXR2 ANXA1 ANXA3 APBA2 APOBEC3B APOBR APOC1 APOE AREG ARHGAP11A ARID5B ARPIN ARRB1 ARRDC2 ARSD ASB13 ASB2 ASF1B ASGR2 ASPM ASTN1 ATAD5 ATF3 ATF5 ATP9A AUNIP AURKA AURKB AXL B3GNT7 B3GNT8 BATF BCAM BCAR3 BCHE BCL7A BCL9L BDNF BGLAP BIRC5 BMAL2 BMF BMP6 BNC2 BPI BRIP1 BST1 BTLA BTNL2 BUB1 BUB1B C12orf75 C18orf54 C19orf18 C1QA C1QB C1QC C21orf58 C3 C3AR1 CABLES1 CACNB1 CALHM1 CALHM5 CAMP CATSPER1 CAVIN1 CBX2 CCDC144A CCDC150 CCDC188 CCDC192 CCDC34 CCDC74A CCDC74B CCL13 CCL2 CCN2 CCNA2 CCNB1 CCNB2 CCND1 CCND2 CCNF CCPG1 CCR1 CCR10 CCSER1 CD101 CD14 CD163 CD177 CD200 CD27 CD28 CD300LF CD36 CD3E CD5L CD70 CD80 CD81 CD96 CDA CDC14B CDC20 CDC25A CDC25C CDC42BPA CDC45 CDC6 CDC7 CDCA2 CDCA3 CDCA5 CDCA7 CDCA8 CDCP1 CDH18 CDH4 CDH8 CDHR3 CDK1 CDKN2C CDKN3 CDR2L CDS1 CDT1 CEACAM19 CEACAM4 CEBPA CEBPD CENPA CENPF CENPI CENPM CENPO CENPW CEP55 CERS6 CETP CFAP58 CFH CFHR4 CFP CHAF1A CHAF1B CHI3L1 CHRDL1 CHRM3 CHST10 CHTF18 CISH CIT CITED2 CKAP2L CKLF-CMTM1 CLCF1 CLEC12A CLEC2L CLEC7A CLEC9A CLIC5 CLIP2 CLSPN CLTCL1 CLU CMBL CMKLR1 CMTM2 CNR2 CNTN4 CNTNAP1 CNTNAP4 COBLL1 COL11A1 COL18A1 COL1A2 COL9A1 COLEC12 CORO2A COXFA4L2 CPA4 CPA5 CPNE2 CPQ CPXM1 CRACD CREB3L2 CRISPLD1 CRISPLD2 CRYBB1 CRYM CSAG1 CSDC2 CSF1 CSF3R CSGALNACT1 CSMD1 CSMD3 CSRNP3 CST3 CTAG2 CTDSPL CTNNA3 CTSH CTSV CTTNBP2NL CUEDC1 CXCR2 CXCR4 CXorf65 CYB561D2 CYBRD1 CYP2S1 CYSLTR1 DACH2 DACT1 DAGLA DCK DCLK2 DCLRE1B DDX53 DEK DEPDC1 DEPDC1B DGKH DGKI DHRS3 DHRS9 DIAPH3 DIRAS1 DIRAS3 DISP3 DIXDC1 DLGAP5 DMC1 DMD DMGDH DMRTC1B DNAAF1 DNAH3 DNAJB9 DNMT3B DOCK1 DOK2 DPF1 DPF3 DPY19L2 DPYSL2 DQX1 DSC2 DSCC1 DTL DTNA DTX1 DTX4 DUSP1 DUSP26 DUSP4 DUSP8 DYSF DZIP1L E2F1 E2F2 E2F7 E2F8 EBLN1 ECM2 ECT2L EEPD1 EFHC2 EIF3CL ELF3 ELFN1 ELFN2 EMILIN2 ENC1 ENPEP ENPP2 ENTREP1 EPB41L3 EPCIP EPDR1 EPHB2 EPHB6 EPS8 EPX ESCO2 ESPL1 ESRP1 ESRRG ETS2 ETV4 EVC EVPL EXO1 EYA4 EZH2 F12 F2RL1 FABP5 FAM107B FAM110A FAM111B FAM13A FAM171A1 FAM178B FAM20C FAM227A FAM3B FAM43A FAM9B FANCA FANCI FAR2 FARP1 FASN FAT4 FAXC FBLIM1 FBLN5 FBN2 FBXL7 FBXO43 FCER1G FCGR2B FCGR3A FCGR3B FCMR FCN1 FCRLA FCRLB FES FEZ1 FGD2 FGF14 FGF16 FGR FHIP1A FLNA FLVCR1 FLVCR2 FOLR2 FOS FOSB FOXM1 FOXP2 FOXRED2 FREM2 FRMPD1 FSBP FSTL4 FSTL5 FUT7 GABBR1 GABRA3 GABRG2 GAGE1 GAGE2B GAGE2C GAGE2E GAGE4 GARIN4 GAS2L3 GAS7 GASK1B GBA3 GCAT GCOM1 GCSAML GDF6 GEM GFRA1 GFRA2 GGT1 GGTA1 GINS1 GINS3 GINS4 GIPC3 GJB6 GLDN GLT1D1 GNRH1 GPAT2 GPM6A GPNMB GPR132 GPR137B GPR153 GPR158 GPR176 GPR34 GPSM1 GRAMD1C GRIA3 GRIK5 GRIN1 GRIP1 GRM5 GRM8 GTSE1 GTSF1 GUCY1B1 HACD1 HBG2 HCK HCST HDX HECW1 HELLS HEMGN HHAT HIF1A HIVEP3 HJURP HK2 HK3 HLA-DMB HLA-DOA HLA-DOB HLA-DQA1 HLA-DQB1 HLA-DRB1 HLA-DRB5 HMCN1 HMOX1 HNMT HOGA1 HOXB6 HPDL HPGDS HPSE HRH1 HRH2 HROB HS3ST2 HS3ST4 HSD11B1 HSF2BP HTR2C IAPP ICAM5 ID1 IER5L IFI27 IFI30 IFNGR1 IFTAP IGF2BP3 IGFBP2 IGSF6 IL18 IL21R IL32 IL4R IL5RA ILDR2 INCENP INMT INSR INTU IQCN IQGAP3 IQSEC3 IRAG1 IRAK3 IRF8 ITGAD ITGAM ITGAX ITGB2 ITGBL1 ITPKA ITPRIP ITPRIPL1 ITPRIPL2 JAKMIP1 JPT1 JUN JUP KCNAB3 KCNH8 KCNJ16 KCNJ2 KCNK2 KCNMB2 KCNS3 KIAA0319 KIAA1671 KIF11 KIF14 KIF15 KIF18B KIF20A KIF23 KIF24 KIF2C KIF4A KIF5A KIF7 KIFC1 KIFC3 KIRREL3 KIT KITLG KLF2 KLF3 KLF5 KLF6 KLHDC1 KLHL14 KLHL23 KLK2 KLKB1 KNL1 KRCC1 KREMEN2 KRT14 KRT5 KRT80 KY KYNU LAIR1 LAMB2 LAMC3 LAMP3 LANCL3 LAPTM4B LARGE2 LAT LCN2 LCP1 LCP2 LEF1 LFNG LGALS2 LGALS3BP LGSN LHFPL2 LILRA1 LILRA2 LILRA5 LILRA6 LILRB4 LOXHD1 LPCAT2 LRFN4 LRP1B LRP3 LRP8 LRRC25 LRRC36 LRRC75B LRRK2 LST1 LTA LTB LTF LUZP4 LY6E LY75-CD302 LY86 LYPD6B LYVE1 LYZ MACROH2A2 MAD2L1 MAFA MAGEA1 MAGEA10 MAGEA12 MAGEA3 MAGEA4 MAGEA6 MAGEB1 MAGEB10 MAGEB16 MAGEB17 MAGEB2 MAGEC2 MAP2 MAPK12 MARCO MARVELD1 MARVELD2 MB MC4R MCAM MCM10 MCM2 MCM3 MCM4 MCM5 ME1 MEI1 MELK MERTK MEST METTL27 MFAP3L MFAP5 MFHAS1 MGAM MGLL MICAL2 MID2 MKI67 MKRN3 MKX MLC1 MME MMP23B MMP25 MMP8 MMP9 MN1 MND1 MNX1 MPEG1 MRC2 MS4A7 MSH2 MSH5 MSR1 MST1R MTARC2 MTMR11 MTUS1 MUC15 MYB MYBL2 MYBPC2 MYLK2 MYO16 MYO18B MYO1F MYO7B MYOF MYRIP NAA11 NAP1L3 NAPSA NCAM2 NCAPG NCAPG2 NCAPH NDC80 NECTIN1 NECTIN2 NEDD9 NEIL3 NEK2 NEXMIF NFAM1 NFIX NIPAL4 NLRC3 NLRP7 NOS3 NOTCH3 NQO1 NR1I2 NR3C2 NR4A1 NR4A2 NR4A3 NR6A1 NRGN NRP2 NUF2 NUPR1 NUSAP1 NXPE1 NXPE4 OCA2 OCSTAMP OIP5 OLFM4 OLFML2A OR2W3 ORC1 OSBPL10 OTOGL OTUD1 OVOL1 P2RY1 P2RY10 P2RY13 P4HA3 PACSIN1 PAGE2B PAGE5 PAQR4 PAQR5 PARPBP PASD1 PBK PCDH15 PCDHB9 PCDHGB1 PCED1B PCLAF PCNA PCSK6 PDE3B PDE4B PDE6G PDGFRB PDIA2 PELI1 PFKP PFN2 PHC1 PHF19 PHF24 PI15 PIERCE2 PIEZO2 PIK3CD PIK3R5 PIMREG PIR PITX1 PKHD1 PKMYT1 PKNOX2 PLA2G7 PLBD1 PLCB1 PLCL1 PLEKHG4B PLEKHO1 PLK1 PLK2 PLK4 PLS3 PLXDC2 PLXNA4 PLXND1 PNPLA3 POLE2 POTEI POU6F2 PPARG PPARGC1A PPM1H PPP1R15A PPP1R1C PPP1R9A PRCD PRDM6 PRDM8 PREX1 PRF1 PRKCE PRKN PROK2 PROS1 PRR11 PRSS21 PSAT1 PSRC1 PSTPIP1 PTGER2 PTMS PTPRC PTPRO PVR PWWP2B PYGL RAB13 RAB17 RAB20 RAB32 RAB37 RAB3B RAB42 RAC3 RACGAP1 RAD51 RASAL1 RASD1 RASGRF1 RASL11A RASL11B RASSF8 RBMY1J RECQL4 RETN REXO5 RFC3 RFTN1 RGL1 RGS10 RGS2 RGS6 RHOXF2 RIN2 RIN3 RMI2 RNASE3 RND3 RNF125 RNF148 RNF157 RNF180 RNF207 RPS6KA2 RRM2 RUMY2 RUMY4 S100A12 S100A4 S100A8 S100A9 S1PR2 SACK1D SAMD14 SAMSN1 SAP25 SAPCD2 SCCPDH SCD SCIMP SCN3A SDC3 SELENOM SELL SELP SEMA3A SEMA3D SEPTIN11 SEPTIN4 SERPINA1 SERPING1 SESN3 SGCE SGMS2 SGO1 SGO2 SH3PXD2B SH3RF3 SHANK3 SHCBP1 SHROOM3 SHTN1 SIGLEC1 SIGLEC10 SIGLEC7 SIGLEC9 SIK1 SIRPB2 SIRPG SIT1 SIX1 SKA1 SKA3 SLA2 SLAMF1 SLC16A10 SLC16A5 SLC19A1 SLC1A3 SLC22A31 SLC22A9 SLC29A2 SLC2A3 SLC2A4 SLC30A8 SLC35F1 SLC43A2 SLC43A3 SLC44A2 SLC45A3 SLC5A12 SLC7A7 SLC7A8 SLCO1A2 SLCO2B1 SLIT2 SMIM22 SMPDL3A SOBP SOCS1 SOCS6 SOHLH2 SORD SOWAHD SOX11 SOX13 SOX5 SPA17 SPACA3 SPAG5 SPAG6 SPARCL1 SPATA21 SPC24 SPC25 SPIB SPINK5 SPINT2 SPRY4 SPSB1 SRPK3 SSX1 ST3GAL4 STAB2 STAP1 STAT4 STC1 STIL STK31 STK32B STMN1 STRIP2 STX11 SUCNR1 SULT1C2 SUSD1 SV2A SVEP1 SVOP SWAP70 SYBU SYDE2 SYT17 SYT9 TACC2 TACC3 TAGAP TAT TBC1D9 TCF19 TCHH TCN1 TDRD6 TDRD9 TEDC2 TEKT3 TEKT5 TENM1 TESC TEX11 TFCP2L1 THPO THY1 TICRR TIMD4 TIPE2 TJP1 TK1 TKTL1 TLCD3A TLCD3B TLCD4 TLE1 TLR10 TLR2 TLR7 TLR8 TMC5 TMC6 TMC8 TMEM108 TMEM131L TMEM169 TMEM220 TMEM52B TMIGD3 TMPRSS3 TMT1B TMTC1 TNFRSF13B TNFRSF13C TNFRSF1B TNFRSF8 TNFSF8 TONSL TOP2A TOX2 TP63 TPO TPRG1 TPX2 TRAIP TRIM46 TRIM58 TRIM72 TRIP13 TROAP TRPM2 TRPM6 TSC22D3 TSHZ2 TSPAN12 TSPAN15 TSPAN2 TSPYL2 TTK TTYH3 TUBA3C TUBB TUBB4A TXLNB TYMS TYROBP UBE2C UBE2T UGT3A2 UNC13C USP2 USP44 UST VANGL1 VCAM1 VCAN VCX VCX3A VCX3B VMO1 VPREB1 VSIG4 VSTM4 VTN WDHD1 WDR62 WDR72 WDR76 WEE1 WNT5A XAGE1A XAGE1B XAGE5 XK XKRX XRCC2 XRCC3 ZBTB10 ZDHHC11B ZFHX3 ZFP36 ZHX2 ZMAT1 ZMIZ1 ZNF205 ZNF285 ZNF300 ZNF334 ZNF366 ZNF385A ZNF555 ZNF605 ZNF695 ZNF823 ZNF860 ZSWIM5 ZWINT

Column: 41375_2022_1597_MOESM3_ESM.xlsx-Table_S11-Unnamed_1
Caption: Supplementary Tables
Genes (22): ABCA1 ABCA2 ABCA5 ABCB8 ABCC1 ABCC9 ABCF3 ABCG1 ABCG2 CD274 CD38 CFTR CSE1L CTCFL MCL1 MORC1 TNFSF9 WDR64 XPO1 XPO4 XPO6 XPOT

Column: 41375_2022_1597_MOESM3_ESM.xlsx-Table_S12-Unnamed_10
Caption: Supplementary Tables
Genes (6): CCND1 CCND2 CCND3 MAFA MAFB NSD2

Column: 41375_2022_1597_MOESM3_ESM.xlsx-Table_S12-Unnamed_11
Caption: Supplementary Tables
Genes (5): CCND1 CCND2 CCND3 MAFA NSD2
